Paper: PMC10859063
Gene lists read by software from the paper's tables and supplementary files (Rummagene). Names were converted to human gene symbols, whatever the organism studied; row order is not kept.

Column: sj-pdf-1-imr-10.1177_03000605241229638.pdf-0-Unnamed_0
Genes (10): COPZ1, ELMO1, FBXW8, FTO, INS, ITGB6, LENG8, SLC2A2, SNX11, TBC1D2B

Column: sj-pdf-1-imr-10.1177_03000605241229638.pdf-0-Unnamed_1
Genes (8): C1orf52, CNTN6, H3C6, HOXB1, HOXB3, MAMSTR, NUMBL, RFLNA

Column: sj-pdf-1-imr-10.1177_03000605241229638.pdf-0-Unnamed_4
Genes (7): AGAP2, CCDC7, CDK5R1, CHST3, ITGA6, LRBA, SYTL1

Column: sj-pdf-1-imr-10.1177_03000605241229638.pdf-0-Unnamed_5
Genes (6): BTBD1, CELF2, FBRSL1, KIAA0930, NHSL3, TMEM165

Column: sj-pdf-1-imr-10.1177_03000605241229638.pdf-0-Muscle
Genes (6): ABR, GNAS, MYLK4, TMOD4, TPO, WWOX
